Paper: PMC3226841
Gene lists read by software from the paper's tables and supplementary files (Rummagene). Names were converted to human gene symbols, whatever the organism studied; row order is not kept.

Column: v1.xml-Table_1-Gene
Genes (6): ADRA2C, ADRB3, ADRA2A, ADRB2, GRK5, ADRB1
